Paper: PMC11117775
Gene lists read by software from the paper's tables and supplementary files (Rummagene). Names were converted to human gene symbols, whatever the organism studied; row order is not kept.

Column: biomolecules-14-00563.nxml-Table_3-BaseGWAS
Genes (22): CSF1, IL16, IL17A, HGF, CXCL9, IL1B, IL4, IL18, IL6, CCL27, IL13, CCL7, TNFSF10, CRP, IL9, CSF3, IL7, IL10, VEGFA, CLEC11A, IL5, CCL2
